Paper: PMC11906500
Gene lists read by software from the paper's tables and supplementary files (Rummagene). Names were converted to human gene symbols, whatever the organism studied; row order is not kept.

Column: 10456_2025_9971_MOESM1_ESM.xlsx-PXD020958-PXD020958_Homo_sapiens_HUVECs_Quantile-normalised_spectral_counts
Genes (2456): AAAS, AAK1, AASS, AATF, ABCA3, ABCB6, ABCB7, ABCC4, ABCD1, ABCD2, ABCD3, ABCD4, ABCE1, ABCF1, ABCF2, ABCG1, ABI3BP, ABR, ACAA1, ACAD8, ACAD9, ACADM, ACADS, ACAP2, ACAT1, ACBD3, ACBD5, ACE, ACKR3, ACLY, ACOT7, ACOT8, ACOT9, ACOX1, ACOX3, ACSF2, ACSF3, ACSL1, ACSL3, ACSL4, ACSL5, ACSL6, ACTN1, ACTN4, ADA, ADAM8, ADAM9, ADAR, ADCY4, ADCY6, ADD1, ADD2, ADGRG1, ADH5, ADIRF, ADK, ADNP, ADPGK, ADRM1, AFAP1, AFP, AGAP3, AGFG1, AGK, AGL, AGO2, AGO3, AGPS, AGRN, AGTRAP, AHCTF1, AHCY, AHSA1, AHSG, AHSP, AIF1L, AIFM1, AIMP1, AIMP2, AIP, AKAP8, AKAP9, AKR1C3, ALCAM, ALDH18A1, ALDH2, ALDOA, ALDOC, ALG1, ALG11, ALG12, ALG13, ALG2, ALG5, ALG6, ALG8, ALYREF, AMD1, AMFR, AMPD2, AMPH, ANAPC5, ANK1, ANK2, ANO10, ANO6, ANXA1, ANXA11, ANXA2, ANXA3, ANXA4, ANXA5, ANXA6, ANXA7, AOC3, AP1B1, AP1G1, AP1G2, AP1M1, AP1S1, AP1S2, AP2A1, AP2A2, AP2B1, AP2M1, AP2S1, AP3B1, AP3D1, AP3M1, AP3S1, APBB1, APBB2, APEH, APEX1, API5, APLP2, APMAP, APOA1, APOA4, APOB, APOBEC3H, APOC3, APOD, APOE, APOH, APOL2, APOM, APOO, AQR, ARAP3, ARCN1, ARF4, ARF5, ARF6, ARFGEF1, ARFGEF2, ARID2, ARL1, ARL15, ARL3, ARL6IP5, ARL8A, ARL8B, ARMC1, ARMC8, ARPC2, ARPC3, ARPC4, ARPC5, ARRB1, ARSA, ARSB, ASAH1, ASAP1, ASCC2, ASCC3, ASH2L, ASNS, ASPH, ASPN, ATAD1, ATAD2, ATG3, ATG7, ATG9A, ATOX1, ATP5ME, ATP5MG, ATP5PD, ATP5PF, ATP5PO, ATP6V0A1, ATP6V1D, ATP6V1F, ATP9A, ATRN, ATRX, ATXN10, ATXN2, AUP1, AURKB, AXL, B3GALT4, BABAM2, BACE2, BAD, BAG2, BAG3, BAG4, BAG5, BAG6, BAK1, BANF1, BASP1, BAX, BAZ1A, BAZ1B, BCAM, BCAP29, BCAP31, BCAR1, BCAS2, BCAT1, BCAT2, BCCIP, BCR, BET1, BET1L, BID, BIN1, BIN3, BIRC6, BLMH, BLOC1S1, BLVRB, BMP2K, BMPR2, BMS1, BMX, BNIP1, BOK, BOP1, BPI, BPNT1, BPNT2, BPTF, BRCC3, BRD3, BRD4, BRK1, BST1, BST2, BTAF1, BTF3, BUB3, BUD31, BZW1, BZW2, C12orf57, C1QBP, C2CD5, C6orf58, CAB39, CADM1, CADM3, CALB1, CALB2, CALD1, CALR, CALU, CAMP, CAND1, CANT1, CAP1, CAP2, CAPG, CAPZB, CARD6, CARM1, CASP4, CAV1, CAV2, CAVIN1, CAVIN2, CBL, CBR1, CBX1, CBX3, CBX5, CCAR1, CCAR2, CCDC6, CCM2, CCN1, CCN2, CCN6, CCNY, CCPG1, CCT6A, CD109, CD14, CD151, CD177, CD276, CD2AP, CD320, CD34, CD36, CD44, CD47, CD55, CD58, CD59, CD63, CD81, CD9, CD93, CD99, CDC16, CDC23, CDC27, CDC37, CDC40, CDC42, CDC42BPA, CDC42BPB, CDC42EP1, CDC42EP2, CDC5L, CDC73, CDH11, CDIPT, CDK1, CDK17, CDK9, CDS2, CDV3, CDYL, CDYL2, CEBPZ, CELF1, CELF2, CEMIP2, CENPU, CENPV, CEP55, CERS2, CETN2, CGAS, CGNL1, CHAF1A, CHCHD4, CHD1, CHD2, CHD3, CHD4, CHERP, CHID1, CHIT1, CHMP5, CHMP6, CHP1, CHPF2, CHTOP, CIAO1, CIAO2B, CIB1, CIRBP, CISD1, CISD2, CIZ1, CKAP4, CKAP5, CLCC1, CLCN3, CLCN7, CLDN1, CLIC1, CLIC2, CLIC3, CLIC4, CLIC6, CLINT1, CLK3, CLN5, CLN8, CLPB, CLPP, CLPX, CLSTN1, CLU, CMC1, CMC2, CNBP, CNDP2, CNMD, CNN1, CNN2, CNN3, CNNM3, CNOT1, CNOT2, CNOT3, CNOT7, CNOT9, CNPY3, CNPY4, COA6, COA7, COG5, COG6, COG7, COG8, COIL, COL4A5, COMP, COMT, COPA, COPB1, COPB2, COPE, COPG1, COPG2, COPS4, COPS5, COPS6, COPS7A, COPS7B, COPS8, COPZ1, COQ5, COQ6, COQ8B, COQ9, COTL1, COX11, COX15, COX20, COX5A, COX5B, CPNE1, CPNE2, CPNE3, CPNE5, CPNE8, CPSF1, CPSF2, CPSF3, CPSF4, CPSF6, CPSF7, CPT1A, CPT1C, CPT2, CREG1, CRIM1, CRIP2, CRK, CRKL, CROCC, CRTAP, CRYAA, CRYAB, CRYM, CSDE1, CSE1L, CSK, CSN2, CSN3, CSNK2B, CSRP1, CSTF1, CSTF2, CSTF3, CTBP1, CTBP2, CTR9, CTSA, CTSG, CUL1, CUL2, CUL3, CUL4A, CUL4B, CUL5, CUTA, CUX1, CWC15, CWC22, CWC27, CYB5A, CYB5B, CYCS, CYP21A2, DAAM1, DAB2, DAD1, DAG1, DAPK1, DAPK3, DBNL, DCAF7, DCAKD, DCD, DCLK1, DCN, DCP1A, DCPS, DCTN1, DCTN2, DCTN4, DCTN5, DCUN1D3, DCXR, DDAH1, DDAH2, DDB1, DDI2, DDOST, DDR2, DDX1, DDX10, DDX17, DDX18, DDX20, DDX21, DDX23, DDX24, DDX27, DDX28, DDX31, DDX3X, DDX3Y, DDX41, DDX42, DDX46, DDX47, DDX5, DDX50, DDX51, DDX52, DDX54, DDX56, DDX6, DDX60, DECR1, DECR2, DEGS1, DEK, DERA, DERL1, DESI2, DGAT1, DGKA, DGUOK, DHCR7, DHDH, DHRS1, DHRS4, DHRS7, DHRSX, DHX15, DHX16, DHX29, DHX30, DHX33, DHX36, DHX37, DHX38, DHX8, DHX9, DIDO1, DIS3, DKC1, DLD, DLG1, DLG2, DMD, DNAJC19, DNM1L, DNM2, DNMBP, DNMT1, DNPEP, DNPH1, DOCK1, DOCK4, DOCK6, DOCK7, DOCK9, DPM1, DPM3, DPP3, DPP4, DPP7, DRG1, DSC2, DSG2, DSG3, DTX3L, DUS3L, DUT, DYSF, EBNA1BP2, EBP, ECE1, ECH1, ECI1, ECI2, ECM1, ECPAS, ECSCR, ECSIT, EDC3, EDC4, EDEM2, EDEM3, EEA1, EED, EEF1B2, EEF1D, EEF1G, EEF2, EFEMP1, EFHD2, EFL1, EFR3A, EGR4, EHD1, EHD2, EHD3, EHD4, EHMT1, EHMT2, EI24, EIF2A, EIF3A, EIF3B, EIF3D, EIF3E, EIF3F, EIF3G, EIF3H, EIF3I, EIF3J, EIF3K, EIF3L, EIF3M, EIPR1, ELAVL1, ELMO1, ELMO2, ELOB, ELOC, ELP1, ELP2, EMC1, EMC10, EMC2, EMC3, EMC4, EMC6, EMC7, EMC8, EMC9, EMD, ENAH, ENPP4, ENY2, EOGT, EP400, EPB42, EPHA2, EPHB2, EPHB4, EPN1, EPN2, EPPK1, EPS15, ERAL1, ERAP1, ERAP2, ERBB2, ERCC2, ERG, ERH, ERI3, ERMAP, ERMP1, ERO1A, ERP29, ERP44, ESAM, ESM1, ESYT1, ESYT2, ETFA, ETFB, ETHE1, ETV6, EWSR1, EXD2, EXOC1, EXOC2, EXOC3, EXOC4, EXOC5, EXOC7, EXOC8, EXOG, EXT2, EXTL2, EZH2, F11R, F13A1, F13B, FABP5, FADS1, FADS2, FADS3, FAF2, FAHD1, FAM3C, FARP1, FAS, FASTKD4, FAT4, FBLL1, FBLN1, FBLN2, FBLN5, FBN1, FBN2, FBXO7, FCAR, FCF1, FCHO2, FCN1, FDPS, FDX1, FEN1, FERMT3, FGD5, FGF2, FHL1, FHL2, FHOD1, FIBP, FIS1, FKBP2, FKBP3, FKBP4, FKBP5, FKBP7, FKBP8, FKBP9, FLI1, FLII, FLNA, FLNB, FLNC, FLOT1, FLOT2, FLRT2, FMNL3, FMR1, FN1, FNTA, FRY, FRYL, FSCN1, FSD1, FSTL1, FTO, FUBP1, FUBP3, FUS, FUT8, FXN, FXR1, FXR2, FYCO1, FYN, FYTTD1, FZD4, G3BP1, G3BP2, G6PD, GAA, GABPA, GAK, GALK1, GALNS, GANAB, GAR1, GAS6, GATB, GATD1, GBA2, GBF1, GBP4, GCAT, GCC2, GCDH, GCN1, GCSH, GDE1, GDF15, GDPD1, GET1, GET4, GFAP, GFM1, GFOD1, GFPT1, GGH, GGT5, GHDC, GHITM, GID8, GIGYF2, GIPC1, GIT1, GIT2, GLCE, GLE1, GLIPR2, GLMP, GLOD4, GLRX3, GLRX5, GLYR1, GMDS, GMPPA, GMPPB, GMPR, GMPR2, GNA11, GNA13, GNA14, GNAI1, GNAI2, GNAI3, GNAO1, GNAQ, GNAS, GNAT1, GNB1, GNL1, GNL3, GNL3L, GNPAT, GNPTG, GNS, GOLM1, GOLM2, GOSR1, GP9, GPAA1, GPAM, GPAT4, GPD2, GPHN, GPM6A, GPX1, GPX3, GPX4, GPX8, GRB10, GRB2, GREM1, GRHPR, GRIK1, GRN, GRSF1, GRWD1, GSDMD, GSPT2, GSTK1, GSTM3, GSTO1, GSTP1, GSX1, GTF2I, GTPBP4, GULP1, GYS1, H1-0, H1-10, HACD3, HACL1, HACL2, HADHA, HADHB, HAGH, HAT1, HAX1, HBB, HBD, HBE1, HBM, HBZ, HCCS, HCFC1, HCLS1, HDAC1, HDAC2, HDAC3, HDGF, HDHD5, HEBP1, HEBP2, HEG1, HELZ, HERC2, HEXA, HEXB, HGS, HGSNAT, HHIP, HIBCH, HID1, HINT1, HINT2, HIP1, HIP1R, HIRA, HK1, HK2, HLA-DMA, HM13, HMCN1, HMGA1, HMGA2, HMGB2, HMGB3, HMGCL, HMOX1, HMOX2, HNRNPC, HNRNPD, HNRNPF, HNRNPK, HNRNPL, HNRNPM, HNRNPR, HNRNPU, HOOK3, HPRT1, HSBP1, HSD17B10, HSDL1, HSDL2, HSPA5, HSPA9, HSPB1, HTRA1, HTRA2, HUWE1, HVCN1, HYAL2, HYOU1, ICAM1, ICAM2, ICAM3, ICAM4, ICMT, IDE, IDH3A, IDH3B, IDI1, IFIT1, IFT20, IGF1R, IGF2, IGF2R, IGFBP2, IKBIP, IL33, IL3RA, ILF2, ILF3, ILK, IMP3, IMP4, IMPA1, IMPG1, IMPG2, INF2, INSR, INTS10, INTS13, INTS14, INTS7, INTS9, IPO11, IPO4, IPO5, IPO7, IPO9, ISCA2, ISCU, ISOC1, ISOC2, IST1, ISY1, ISYNA1, ITCH, ITIH1, ITIH2, ITIH3, ITM2B, ITPR1, ITPR2, ITPR3, ITPRID2, ITSN1, ITSN2, IVD, IVNS1ABP, JAG2, JAGN1, JAK1, JAM3, JCAD, JCHAIN, JMJD6, JUN, KANK1, KANK2, KANK3, KAT7, KDM1A, KDM5A, KDSR, KEAP1, KHSRP, KIF15, KIF1C, KIF23, KIF2A, KIF5B, KIFAP3, KPNB1, KRI1, KRR1, KRT7, KRT8, KTN1, KYAT3, LACTB, LAMA4, LAMA5, LAMB1, LAMB2, LAMB3, LAMC1, LAMC2, LAMP1, LAMP2, LARP1, LARP4, LARP7, LAS1L, LASP1, LBR, LCN2, LDAH, LDHA, LDHB, LDLR, LEMD2, LEMD3, LENG8, LEPR, LETM1, LGMN, LIMA1, LIMS1, LIN7A, LIN7C, LMAN1, LMAN2, LMCD1, LMF2, LMNA, LMNB1, LMNB2, LMO7, LONP2, LOXL2, LPP, LRCH3, LRCH4, LRIF1, LRIG1, LRP1, LRP10, LRP8, LRRC1, LRWD1, LSAMP, LSM12, LSM2, LSM4, LSM8, LTBP2, LTBP3, LTBP4, LTC4S, LUC7L, LUM, LUZP1, LXN, LY75, LYAR, LYN, LYRM7, LYST, MACF1, MAGT1, MAK16, MANF, MAP1A, MAP1B, MAP1S, MAP2, MAP3K20, MAP4, MAP6, MASP1, MAT2B, MATN2, MATR3, MAU2, MAVS, MBD2, MBD3, MBOAT7, MCAM, MCAT, MCCC1, MCCC2, MCFD2, MCM2, MCM3, MCM3AP, MCM4, MCM5, MCM6, MCM7, MCMBP, MCTP1, MCTS1, MCU, MCUB, MDN1, MECP2, MECR, MED1, MED10, MED12, MED14, MED15, MED17, MED22, MED23, MED24, MED30, MED31, MED4, MEGF6, MEMO1, MEPCE, MESD, MEST, MET, MFAP1, MFAP2, MFAP4, MFF, MFGE8, MFN1, MFN2, MGA, MGARP, MGAT1, MGAT2, MGLL, MGME1, MGP, MGRN1, MGST1, MGST2, MGST3, MIA3, MIB1, MICOS13, MICU1, MICU2, MIEN1, MIER1, MIPEP, MKLN1, MLEC, MLLT1, MLLT11, MLST8, MMAB, MMGT1, MMP1, MMP14, MMP2, MMP8, MMP9, MMRN1, MMRN2, MMS19, MNDA, MOGS, MORC2, MORC3, MOV10, MPC2, MPHOSPH10, MPP7, MPRIP, MPZL1, MPZL2, MRC1, MRC2, MRE11, MRGBP, MRM3, MRPL58, MRS2, MRTO4, MSH2, MSH6, MSI2, MSMO1, MT-CO1, MT-CO2, MT-CYB, MTA1, MTA2, MTA3, MTAP, MTARC2, MTCH1, MTCH2, MTDH, MTOR, MTPAP, MTPN, MTX1, MTX2, MVP, MX1, MXRA7, MYADM, MYCBP, MYCT1, MYDGF, MYEF2, MYH10, MYH11, MYH14, MYH9, MYL4, MYL6, MYL6B, MYL9, MYO19, MYO1B, MYO1C, MYO1D, MYO1E, MYO1G, MYO5A, MYO5C, MYO6, MYO9B, MYOF, MYRIP, NAA10, NAA15, NAA50, NAAA, NACC1, NAGK, NAGPA, NAMPT, NAPSA, NASP, NAT10, NAT14, NBAS, NCAM1, NCBP1, NCBP2, NCBP3, NCDN, NCEH1, NCKAP1, NCLN, NCOA5, NCOR1, NCS1, NDC1, NDRG1, NDRG2, NDRG3, NDRG4, NDUFAF1, NECTIN2, NEDD4, NEFH, NEFL, NEFM, NEGR1, NEK7, NELFB, NENF, NEURL1, NEXN, NFASC, NFIB, NFIC, NFKB1, NFKB2, NFS1, NFU1, NFXL1, NFYC, NGDN, NHP2, NIBAN1, NID1, NID2, NIP7, NIPBL, NIT2, NKRF, NKTR, NLE1, NLRX1, NME1, NME7, NMT1, NNMT, NOA1, NOC2L, NOC3L, NOC4L, NOL10, NOL11, NOL6, NOL7, NOL9, NOLC1, NOMO1, NONO, NOP10, NOP14, NOP16, NOP2, NOP56, NOP58, NOS1, NOS3, NOSIP, NOVA2, NPC1, NPC2, NPLOC4, NPM1, NPM3, NPR1, NPR2, NPTN, NQO1, NR3C1, NRBP1, NRCAM, NRM, NRP1, NRP2, NSA2, NSD2, NSDHL, NSF, NSMCE3, NSMCE4A, NSUN2, NSUN4, NT5C3A, NTPCR, NUCB1, NUCB2, NUDC, NUDT21, NUDT4, NUDT5, NUF2, NUFIP2, NUMA1, NUMB, NUP35, NUP37, NUP42, NUP43, NUP50, NUP54, NUP58, NUP62, NUP85, NUP88, NUP93, NUP98, NUTF2, NVL, NXF1, NXT1, OARD1, OAS2, OAT, ODR4, OGA, OGFR, OGT, OLA1, OLFM4, OLR1, OPA1, OPA3, OPTN, ORC2, ORM1, OS9, OSBP, OSTF1, OSTM1, OTC, OTUB1, OXA1L, OXR1, OXSM, OXSR1, P2RX4, P3H1, P3H3, P3H4, P4HA1, P4HA2, P4HA3, P4HB, PA2G4, PABPC1, PABPC4, PABPN1, PACS1, PADI2, PADI4, PAF1, PAFAH1B1, PAIP1, PAK2, PALLD, PALM, PALM2AKAP2, PALMD, PALS1, PAM16, PANK4, PANX1, PARK7, PARP1, PARP4, PARP9, PARVA, PAWR, PBDC1, PBRM1, PCBP1, PCBP2, PCBP3, PCCA, PCCB, PCDH1, PCID2, PCM1, PCNA, PCNT, PDCD11, PDCD4, PDCD5, PDCD6, PDE12, PDE3A, PDE6A, PDIA3, PDIA4, PDIA5, PDIA6, PDK1, PDP1, PDPR, PDS5A, PDS5B, PDZD8, PEA15, PEAK1, PEAR1, PEBP1, PECAM1, PEF1, PELP1, PEPD, PEX13, PEX14, PEX3, PFDN2, PFDN4, PFDN5, PFDN6, PGAM1, PGAM5, PGK1, PGM1, PGM2, PGM3, PGM5, PGP, PGS1, PHB1, PHB2, PHC2, PHF10, PHF14, PHF2, PHF5A, PHGDH, PHIP, PHRF1, PI4KA, PIBF1, PIGG, PIGK, PIGN, PIGS, PIGT, PIGU, PIMREG, PIN1, PIN4, PIR, PISD, PKD2, PKN1, PKN2, PKP1, PKP4, PLAT, PLAUR, PLCB1, PLCB3, PLCB4, PLCD3, PLCG1, PLCG2, PLD1, PLD2, PLD3, PLEC, PLIN2, PLIN3, PLK1, PLOD1, PLOD2, PLOD3, PLPBP, PLPP3, PLRG1, PLS1, PLTP, PLVAP, PML, PMPCB, PMVK, PNKD, PNMA2, PNO1, PNPT1, PODXL, POFUT4, POGLUT2, POGZ, POLDIP3, POLR1C, POLR2A, POLR2B, POLR2C, POLR2D, POLR2G, POLR2I, POLR2L, PON2, POP1, POSTN, PPBP, PPIA, PPIB, PPIC, PPIE, PPIF, PPIG, PPIH, PPIL1, PPIL3, PPM1A, PPM1F, PPM1G, PPME1, PPOX, PPP1CA, PPP1CB, PPP1R12A, PPP1R13L, PPP1R3A, PPP4C, PPP4R1, PPP5C, PPP6R1, PPT1, PRAF2, PRC1, PRDX1, PRDX2, PRDX3, PRDX4, PRDX5, PRDX6, PREB, PRELP, PREP, PREX2, PRG2, PRG3, PRG4, PRKDC, PRKRA, PRMT1, PROCR, PROS1, PRPF19, PRPF3, PRPF31, PRPS1, PRR14, PRRC1, PRTN3, PSIP1, PSMD1, PSMD2, PSMD3, PSMD4, PSMD5, PSMD6, PSMD7, PSMD8, PSMD9, PSME1, PSME2, PSME3, PSMF1, PSPC1, PTBP1, PTBP2, PTBP3, PTCD3, PTGES2, PTGFRN, PTGIS, PTGR1, PTGR3, PTH, PTH2, PTK2, PTK2B, PTK7, PTMA, PTPA, PTPRA, PTPRB, PTPRC, PTPRF, PTPRJ, PTPRM, PTTG1, PTX3, PUF60, PUM1, PUM2, PUM3, PURA, PURB, PVR, PWP1, PXDN, PYCR2, PYGB, PYGL, QDPR, QKI, QPCT, QPCTL, QSOX1, QSOX2, RAB10, RAB12, RAB13, RAB14, RAB18, RAB1A, RAB1B, RAB21, RAB23, RAB24, RAB29, RAB2A, RAB2B, RAB30, RAB31, RAB32, RAB34, RAB35, RAB3A, RAB3B, RAB3C, RAB3D, RAB43, RAB4A, RAB4B, RAB5A, RAB5B, RAB5C, RAB6A, RAB6B, RAB6C, RAB7A, RAB8A, RAB8B, RAB9A, RABL3, RABL6, RAC1, RAC2, RACK1, RAD21, RAD50, RAI14, RALA, RALB, RALY, RAMP2, RAN, RAP1A, RAP1GDS1, RAP2A, RAP2B, RAP2C, RAPH1, RASA3, RASIP1, RBBP4, RBBP5, RBBP7, RBM10, RBM12, RBM14, RBM15, RBM17, RBM19, RBM22, RBM25, RBM26, RBM28, RBM3, RBM39, RBM4, RBM42, RBM6, RBM7, RBM8A, RBMS1, RBMS2, RBMX, RBP2, RBPMS, RCC1, RCC2, RCE1, RCL1, RCN1, RCN2, RCN3, RCOR1, RDH10, RDH11, RDH13, RDH14, RECK, REEP4, REEP5, RELL1, REPS1, RER1, RETN, RFC1, RFC2, RFC3, RFC4, RFC5, RFTN1, RFX1, RGS11, RGS19, RHAG, RHOB, RHOG, RHOJ, RHOT1, RHOT2, RIC8A, RIDA, RIF1, RING1, RINT1, RIOX1, RLBP1, RMDN3, RMND1, RNF5, RNPS1, RO60, ROBO4, ROCK2, RP2, RPA1, RPE65, RPF1, RPF2, RPIA, RPL14, RPN1, RPN2, RPP30, RPP40, RPRD2, RPTOR, RRAGC, RRAS, RRAS2, RRBP1, RRM1, RRP1, RRP12, RRP15, RRP1B, RRP36, RRP7A, RRP8, RRS1, RSF1, RSL24D1, RSU1, RTCA, RTCB, RTN1, RTN2, RTN3, RTN4, RUFY1, RUFY3, S100B, S100P, S1PR1, SACM1L, SACS, SAE1, SAFB, SAFB2, SAMM50, SAP18, SAR1A, SAR1B, SARAF, SART3, SBDS, SCAP, SCARF1, SCFD1, SCFD2, SCN2A, SCO1, SCO2, SCP2, SCPEP1, SCRIB, SCRN1, SCYL1, SCYL2, SDF2, SDHA, SDHB, SEC13, SEC62, SEC63, SELENOF, SELENOI, SELENON, SELENOS, SELENOT, SEPTIN4, SEPTIN5, SEPTIN6, SEPTIN7, SEPTIN8, SEPTIN9, SERPINA1, SERPINE1, SERPINF1, SERPINF2, SETD3, SF3A1, SF3A2, SF3A3, SF3B1, SF3B2, SF3B3, SF3B4, SF3B5, SF3B6, SFPQ, SFRP2, SFXN1, SFXN2, SFXN3, SGCD, SGPL1, SGTA, SHBG, SHC1, SIAE, SIDT2, SIL1, SIN3A, SIRPA, SKIC2, SKIC3, SKIC8, SKP1, SLC14A1, SLC1A4, SLC25A10, SLC25A15, SLC25A32, SLC25A6, SLC26A3, SLC30A1, SLC30A5, SLC30A7, SLC30A9, SLC31A2, SLC33A1, SLC37A4, SLC44A1, SLC44A2, SLC61A1, SLC9D1, SLFN5, SLIRP, SLK, SLMAP, SLTM, SMARCB1, SMC1A, SMC2, SMC3, SMC4, SMC5, SMC6, SMG8, SMNDC1, SMPD1, SMTN, SMU1, SNAP91, SND1, SNRPA, SNRPD1, SNRPD2, SNRPD3, SNTB2, SNW1, SNX1, SNX14, SNX17, SNX18, SNX2, SNX25, SNX27, SNX3, SNX5, SNX6, SNX9, SOAT1, SON, SORBS3, SP100, SPAG1, SPAG9, SPART, SPCS1, SPCS2, SPCS3, SPG21, SPG7, SPNS1, SPOP, SPP2, SPRY4, SPTA1, SPTBN1, SREK1, SRGN, SRP14, SRP54, SRP68, SRP72, SRPK1, SRPK2, SRPRA, SRPRB, SRPX2, SRRM1, SRRM2, SRRT, SRSF1, SRSF3, SRSF4, SRSF5, SRSF6, SRSF7, SRSF9, SSBP1, SSRP1, ST6GAL1, ST7, STAB1, STAG1, STAG2, STAM, STAM2, STAT1, STAT2, STAT3, STAT6, STAU1, STAU2, STIM1, STIM2, STING1, STIP1, STK25, STK38, STK4, STMN1, STOM, STRAP, STRBP, STRN, STRN3, STRN4, STT3A, STT3B, STUB1, STX10, STX11, STX12, STX18, STX2, STX4, STX5, STX6, STX7, STX8, SUGP2, SULF1, SULF2, SULT1B1, SULT1E1, SULT4A1, SUMF1, SUMF2, SUMO1, SUN1, SUN2, SUOX, SUPT4H1, SUPT5H, SUPT6H, SUPV3L1, SURF1, SURF4, SURF6, SUZ12, SVIL, SYAP1, SYK, SYMPK, SYNC, SYNE1, SYNE2, SYNE3, SYNJ1, SYNM, SYNPO, SYPL1, SYT15, SYTL4, SYVN1, TAB1, TACC1, TACO1, TAF15, TAF4, TAF6, TAMM41, TANC1, TAP1, TAP2, TAPBP, TASOR, TBCB, TBK1, TBL2, TBL3, TBXAS1, TCF25, TECR, TEK, TES, TEX10, TEX2, TFAM, TFB2M, TFCP2, TFG, TFPI, TFPI2, TFRC, TGFB1, TGFB2, TGM1, TGM2, THBS3, THEM4, THEM6, THOC1, THOC2, THOC3, THOC5, THOC6, THOC7, THRB, THY1, TIA1, TIAL1, TIE1, TIGAR, TIMM10, TIMM13, TIMM21, TIMM22, TIMM44, TIMM50, TIMM8B, TIMM9, TIMP1, TIMP2, TIMP3, TIPRL, TJP2, TKFC, TKT, TLN1, TLN2, TMCC1, TMCC2, TMCC3, TMCO1, TMED1, TMED2, TMED3, TMED4, TMED5, TMED9, TMEM259, TMF1, TMLHE, TMOD1, TMOD3, TMPPE, TMTC1, TMTC3, TMUB1, TMX1, TMX2, TMX3, TMX4, TNPO1, TNPO2, TNPO3, TNS2, TNS3, TOE1, TOM1, TOMM20, TOMM22, TOMM34, TOMM40, TOP1, TOP2B, TOR1A, TOR1B, TOR2A, TOR3A, TOR4A, TOX4, TPBG, TPCN1, TPD52L2, TPM1, TPM2, TPM3, TPM4, TPP1, TPP2, TPR, TPRG1L, TPST2, TPT1, TRA2A, TRA2B, TRABD, TRAM1, TRAM2, TRAP1, TRAPPC14, TRIM2, TRIM28, TRIM4, TRIO, TRIOBP, TRIP10, TRIP12, TRIP6, TRMU, TRNT1, TRPV2, TRRAP, TRUB2, TSFM, TSN, TSNAX, TSR1, TTC1, TTC13, TTC17, TTC19, TTC28, TTC7B, TTYH3, TUFM, TWF1, TWF2, TWSG1, TXLNA, TXNIP, TXNL1, TXNRD1, TXNRD2, TYK2, TYRP1, U2AF1, U2AF2, U2SURP, UACA, UAP1, UBA1, UBA3, UBA5, UBA6, UBAC1, UBAC2, UBAP1, UBAP2, UBE2H, UBE2I, UBE2K, UBE2M, UBE2N, UBE2O, UBE3C, UBE4A, UBL5, UBQLN2, UBR4, UBR5, UBTD1, UBTF, UBXN4, UBXN6, UCHL1, UCHL3, UCHL5, UFD1, UFL1, UFM1, UFSP2, UGDH, UHRF1, UHRF2, UMPS, UNG, UPF1, UPK1B, UQCC1, UQCC2, UQCR10, UQCRB, UQCRC1, UQCRC2, UQCRH, UQCRQ, URB2, USE1, USO1, USP9X, UTP11, UTP15, UTP18, UTP20, UTP3, UTP4, UTP6, UXS1, VAC14, VAMP4, VAMP5, VAMP7, VAMP8, VAPA, VAPB, VASP, VAT1, VAT1L, VBP1, VCAM1, VCAN, VCL, VDAC1, VDAC2, VDAC3, VMP1, VNN1, VNN2, VPS11, VPS18, VPS26C, VPS28, VPS29, VPS35, VPS39, VPS41, VPS45, VPS4B, VPS52, VRK2, VSX2, VTA1, VTI1A, VTI1B, VWA8, VWF, WASF2, WASF3, WBP11, WBP2, WDFY1, WDR1, WDR11, WDR12, WDR18, WDR26, WDR3, WDR33, WDR36, WDR37, WDR43, WDR44, WDR46, WDR47, WDR5, WDR6, WDR70, WDR74, WDR75, WDR77, WDR82, WFS1, WLS, WNK1, WWP2, WWTR1, XAB2, XPO1, XPO5, XPO7, XPOT, XRCC5, XRCC6, XRN1, XRN2, XYLT2, YAP1, YIF1A, YIF1B, YIPF3, YIPF4, YIPF5, YKT6, YLPM1, YPEL5, ZC3HC1, ZFPL1, ZFR, ZMPSTE24, ZMYM2, ZMYM3, ZNF22, ZW10, ZYX, ZZEF1
